Source: Rummagene, which extracts columns of genes from supplementary tables. Genes are given as human symbols even where the study used another organism, and not in the table's order.

Genes (816): FOXO1, POLE2, SEH1L, TFCP2L1, MTCL1, PTPN2, NPHS2, IFT122, IMPDH1, GABRA4, POLA1, GDF3, TPX2, SKI, AKT2, NEUROD4, MDFI, IFT88, TFAP2A, NASP, ROPN1B, HOXB13, GUK1, E2F3, ZPR1, CHMP1A, PROM1, HACD1, ASS1, IGSF3, HTR1E, STEAP1B, CDH3, CDC7, CDK8, LRP5, KLF11, CYP2B6, PIK3CA, PAK1, TGFB1, VDR, GINS2, WFS1, UBE2C, CASP8AP2, PLK1, ORC1, LANCL2, CCL18, NEUROD2, CDKL5, KIF18A, PRIM1, MRTFB, PIK3CD, MCCC1, NR1H3, PDE9A, NAB2, ARPIN, PBK, RECQL5, SKP2, NMU, TET3, PHGDH, SIRT2, CD9, PLPPR2, PDX1, FGFR2, COL11A1, HOXD13, CMC2, FAS, JUP, WDR19, RNF8, TNS2, RAB17, AXIN1, PRLR, CHTOP, GINS3, CEP152, TP73, NARF, SLC22A5, NPIPB15, FBXO11, MCM7, COL5A1, STMN4, NGLY1, APOD, EPHB3, ITGB4, E2F6, MCM2, GAL3ST1, PARP3, DBN1, CCL8, GCNT2, ADGRE3, F2R, STMN1, AOC1, JCAD, FAM114A1, HMBS, POLE, NR2E1, API5, RPA3, POT1, THBS1, SULF1, EMP2, PITX2, FIRRM, CD24, NOTCH1, RXRA, MGAM, TCIM, CPE, DNA2, FOXM1, GLRX2, BCL2, NPAT, SLIT2, SLC22A4, NUP153, SFRP1, UTP20, TOP2B, SHMT2, MELTF, FZD3, CHEK1, ATF5, BCL11A, SORD, APEX1, S100A7, FBN2, ORC5, GATA3, DTYMK, SLC75A1, SSBP1, CPT1A, PLK3, SCUBE2, CCNE1, AREG, POLD4, KIF26B, LTF, SOX4, MFGE8, PPP1R13L, FAM174B, CDC40, UGDH, CBR3, RFC2, RAD9A, TBPL1, ADIRF, SOSTDC1, DNAJC12, TTN, RELN, TULP3, CX3CR1, TPR, CLOCK, BATF, CST3, TP53, NECTIN2, ARHGEF15, E2F1, PTEN, C2, POR, ERBB4, XRCC5, ASRGL1, ID2, PERP, CDC45, ABL1, ELF5, SOX9, RAD51C, RAD21, PCK1, PRMT5, MMP20, PLA2G2A, EGFR, CTH, RIBC2, DGKI, SYNDIG1, ZNF335, FOXC2, PDK3, IL6, PADI4, TMEM14B, TACSTD2, PAX2, ESPL1, MCM6, PRR14L, EZH2, POLA2, C1QTNF3, ORC2, SIX3, HSD17B4, CAST, BBS7, SMC4, ABCG1, NAB1, TP53BP1, DHFR, TCF7L2, PRKCZ, MUL1, VAMP8, ZWINT, THRB, LOXL2, PPARG, DRC9, REPS1, DCT, BRD4, RIPOR1, FBXO2, PLA2G4C, RPA1, SPDL1, RBBP4, RNASEH2B, CHST15, GINS1, CTCF, GREB1, DAG1, ASCL1, CIB1, NUDT1, DKK1, KCNMA1, HS2ST1, GSTP1, PLD1, MSH6, RNASEH1, RFC3, LEP, LDB2, TSKU, RORA, CLCN2, NCAPH, CHRNB2, SPHK1, PML, HMGCL, LRRC42, ITGA6, SCGB1D2, SEC63, TTK, CXCL10, RAD17, SYT1, CX3CL1, VEGFC, SGCB, KMT2B, PIK3CG, TESMIN, HIGD1B, RREB1, GFI1, CCND1, POLE3, KATNB1, SLC12A1, NCAPG, BIRC5, KIF24, KPNA3, MCM4, HELLS, WDR77, S100A14, NOL7, MTAP, FEN1, BORA, HPRT1, CHAD, GMPS, KIF25, NRP1, TNF, METRN, PTCH1, KIF3B, MTHFD1, POLD3, MXRA8, SLC44A4, PRDX4, GCHFR, KLF15, DDX17, PADI2, VLDLR, GATA2, CEP63, TSPAN6, EGR1, ANOS1, TNFRSF11A, ITGB1, JMJD6, MAP1S, RBPJ, UGCG, SLC2A5, STMN3, E2F8, ATP5MC3, LGR4, IGBP1, KLK5, STC2, AURKC, ESR1, GREM1, KIT, LEF1, DACH1, TPGS2, ATP2B2, CAMK1D, CCL2, PURA, MAD2L1, TFAP2C, PSRC1, CRISP1, MVP, MKI67, SPR, NEDD4, ASPM, SMC2, HOXA5, TBX21, PDGFRB, ASPN, ORAI2, PRKX, STAP1, BMP7, P3H3, SLC12A5, WNT10B, CYP4F2, OVOL1, PAX3, RACGAP1, NDRG2, BCHE, SPDEF, LIG3, PLK4, CYP27B1, STX2, MLXIP, AGT, PIMREG, THBS3, KDM3A, SEMA3C, PROX1, BMPR2, ITGA8, CRIP1, DNAJC2, BMP4, SIRT1, HMGA2, COL5A2, BUB3, AKR1C1, TRIM16, LBX1, ZCCHC24, RFC1, PER2, KLK7, HINFP, DSP, ADGRG2, MCCC2, VEGFA, KIFC1, LAMB2, EDA, GAP43, MANBA, TGFB2, IMPDH2, ACSM1, AIMP2, BNIP3L, RPA2, GLI1, WNT4, CD63, ODC1, DSG2, FZR1, SIX1, LDHC, MYC, VAX2, ORC4, CENPE, PFN2, GJA1, CCNA1, KLF2, UBB, FAM204A, HEY2, TIPIN, LIG1, HMGA1, PGR, CELSR2, AGTR1, ROBO3, CDT1, NEK2, THBS4, TPST2, HEY1, LHX6, MSH3, E2F4, SETD2, YBX1, CDC23, DEXI, DLGAP5, MGMT, CDC20, FBXO5, LOXL1, GAS6, JCHAIN, CEL, SUCO, AUH, FZD7, PSPH, HMGB2, LYRM9, AGXT, EGR2, WNT7A, TYMS, FN1, HMGB3, SMO, RRM1, STEAP3, SOX11, KIF11, INHA, CXCL12, KRT18, ADGRA3, RB1, SLC39A6, CDCA4, USP7, UGP2, HTT, SEL1L3, SOX10, TBX3, CBS, MCM3, MDK, PDZK1, FRS2, MSX1, CRLF1, IHH, BEGAIN, RTL8A, PKD2, ADAMTS1, SERPINE2, ADAMTS9, NRIP1, FOXO3, HIF1A, NF2, GSTM2, PSAT1, NOS1, ORAI3, PUM3, BUB1B, WWTR1, CTNNBIP1, CDH2, NDEL1, BACH1, CHAF1B, COL1A1, GCNT3, UNG, SPAG5, KIAA0513, HSPA2, LAMP5, STAT3, GATA4, EEF1A2, PRMT7, S100A1, GINS4, TNFRSF21, TOP2A, ARK2N, CDKN2A, GSTM3, CFDP1, YPEL1, CHAF1A, EPHB1, TCP11L1, SSTR4, PGGHG, ECM1, IDO1, DEK, NCAPD3, BLM, PCNA, SLC7A8, ZBTB18, FOXA1, GDNF, CEP57, RAD51, DRD2, UBE2S, PRDM9, PHF14, ZW10, MTO1, MAGEB3, RFC5, C3, PGC, GOLGA8N, NFIX, CDC14B, NES, RRM2, CYP4F11, NOP14, PNPO, NFIB, AZIN1, KIAA0040, GGH, EPHB2, TMEM258, SPIDR, LMO4, ITPR1, HES1, CCR2, SLC25A37, INPP4B, BNIP3, CASP1, COIL, SIX2, GCNT1, POLD2, CCNF, SLC31A1, SALL1, STMN2, STOML2, ALDH5A1, GCNT4, CXADR, STEAP4, NSG2, KRT23, ANP32E, RAMP2, LHX1, CDO1, FGF8, FEM1B, AGR2, AGRP, PICK1, CREB1, SORCS3, TMEM123, YIPF4, RPA4, SERPINF1, CDC34, VPS72, NDE1, QDPR, IL4, S100B, IGF1, JPT1, SHTN1, ADAM2, LIF, FAP, KIF18B, FLT3, MCM5, BPIFA1, KIF2A, CSAD, PKN1, GATA6, PHOX2B, YAP1, FOXH1, SPAM1, DPYS, RPS6KA1, CXCL13, RNASEH2A, PRC1, KIAA0232, KIF4A, ABT1, KLHL22, KANK1, MEF2C, KPNB1, FZD6, DSC2, IGK, DNM2, PDK1, POLD1, AKT1, WBP1L, KIF14, HSPA14, SMARCD3, SHH, LRP6, EIF2B5, BARD1, TNP1, RFC4, TGFBR1, PGM3, LRFN4, EDAR, NDC80, JAG1, ALDH1A3, AURKB, HIPK2, ETS2, MMP24, FAM171A1, AURKA, CSF3R, POLR2D, USP2, BCOR, TTYH1, NIPBL, PAX6, SMC1A, TOMM70, VAT1, GLI3, KRT33A, ANKRD36, PCSK2, SKA1, RET, SLC1A1, DICER1, EN1, KMT2A, ENG, MS4A12, TEX11, GSTM1, SELPLG, IVD, PRIM2, CRYAB, CAV1, CDC6, HAPLN2, BMPR1A, PPP2R3A, ASCC3, ZFP36L2, CCNC, CDC14A, P3H4, ISL1, MSH2, MED1, SLC39A14, NUSAP1, MMP2, JAG2, TGM2, BICD1, ALDH1A2, DISC1, DMRT1, BCAS1, TMEM100, IRF6, SC5D, DNMT1, UGT8, KIF2C, KIF23, EVL, GRAMD1B, FGF5, ABAT, MCM10, XRCC6, NFATC4, NCAPD2, KMT2D, NOC2L, SERPINA5, ADM, MAGED2, INHBA, ARL3, CHRDL1, CD37, GSK3B, CDK1, GLI2, ARHGAP24, COA7, IFNG, DRD4, FOXC1, THRA, CYP4B1, CLASP2, ZNF207, STRA6, PLD2, MLH1, STAR, FAIM2, NEUROD1, BUB1, STXBP2, LILRB1, KCNE2, CROT, TGFB3, DOP1A, FGFR3, TFDP1, WNT5A, CEBPB, SENP2, XBP1, CTNNB1, ZNHIT1, IL9, CCNE2, ADGRA2, TBCCD1
Column: supptable4_brcaneoadjuvant_logistic_regression_bbab256.xlsx-GLASSO_coefs_by_group-gene_symbol; supptable4_brcaneoadjuvant_logistic_regression_bbab256.xlsx-GLASSO_by_gene-Genes; supptable4_brcaneoadjuvant_logistic_regression_bbab256.xlsx-compareWithRgrpregOverlap-Genes
Caption: of 290 genes in the predictive signature (182 with positive and 108 negative coefficients, **Supplementary Table 4**)  Click here for additional data file

Genes (283): PDE9A, IL12RB2, PRR14L, KCNAB1, CDT1, ADGRE3, LRRC15, KANK1, LYVE1, HOXC4, CDKN2C, MELTF, RRAGD, SLC16A4, TUBGCP3, EEF1A2, YPEL1, BCAM, TGM1, MELK, TFDP1, TRAF2, MSH2, ITM2C, DNAAF1, CXCL2, NSG2, DPYS, GLI3, GPR25, NDRG2, UBE2E3, CBLC, CCNA2, BBOX1, MFGE8, FAM107A, SULF1, S100B, FBLN2, OR51E2, ZNF225, RGS5, DEK, MS4A12, SERPINE2, STK32B, SALL1, TMEM100, NFYA, CDC45, ECM1, E2F3, MCM5, NUP85, PDE4A, CDKN2A, SNX4, PPP1R1A, FAM204A, H1-1, CHST8, CHAD, NFATC4, SKA1, PDLIM3, S100A14, TSPAN3, NOVA1, TGFB3, PDK1, AQR, KIFC1, DHTKD1, MAGEB3, GABRP, RASGRP3, SPATA20, METRN, PCK1, LAMP5, PTPRK, TBKBP1, CX3CL1, P3H3, TOPBP1, ELN, SUSD5, SCN7A, CCND1, DYNLT3, TSPAN1, KCNC1, NMU, MRPL9, IGK, GTF2E2, ATG14, CAPN9, GMPS, SPDL1, USP1, WSB2, GPSM2, GALNT12, EFS, TNFRSF11A, EVA1B, TPX2, IGFALS, ILF2, KLK5, PCDH7, TMEM14B, FGF22, MMP11, TMPRSS2, KIF15, NMUR1, GPRC5A, CR2, MKNK2, POSTN, SIX3, COL6A3, NASP, ABT1, GCNT2, CAST, COL16A1, ITGA6, SFRP1, DEPDC1, TFDP2, DNAI4, UNC5B, LEP, KIAA0040, SOX3, PCDHB3, LMO4, FBXO2, MDC1, ZNF711, DONSON, TNP1, TBC1D22B, ROPN1B, CCNE2, CYP4B1, CSN3, SLC12A8, GMNN, API5, CYB5R2, RARRES1, EIF4G3, PLIN2, GYG2, S100A1, RFC5, RAB31, SORCS3, IL2, CBR3, NFIB, IGFBP6, CENPE, FBXO11, IGFBP4, MCM2, CPE, IGSF1, SUGCT, GINS1, MATN3, GALNT6, MPDZ, MSX1, H3C2, KCNE4, BNIP3, INSL3, UGT8, JMJD6, CHI3L2, TMEM258, PCDHB11, CHAF1B, GSTT2, STC2, CASP8AP2, KLHL7, ANP32E, EFNA2, CHST15, MDK, PVALB, COMP, CDCA3, GALNT7, GABRA6, PERP, DLK1, PRSS50, LOXL1, FEN1, CDCA8, SLCO3A1, MLXIP, AGPAT2, PLA2G2A, ITGB1, LHX2, HEY2, EHF, ZIC1, CPPED1, COL10A1, TFAP2C, MKI67, KIF18B, CHRDL1, HELLS, MAN2B2, S100P, H2BC11, MTAP, TFF3, PFN2, RIPOR1, PLK4, EPHB3, ASRGL1, ANO2, LDB2, DSN1, PSG5, MANBA, TNNI2, CRLF1, TBC1D17, MCM6, MCM3, VEGFC, KIAA0232, PFKP, TTK, PLCH1, ZNF135, HMGB2, OVOL1, PNPLA4, IMPG2, COCH, PRKD3, SEC14L2, MISP, MCUR1, KCNK15, COL19A1, KIAA0513, TTYH1, GALNT3, PRSS23, GPM6B, CSRP2, EXD2, CXCL13, QDPR, TFG, SIGLEC8, TYMS, SCARA3, DBI, SMPD3, OTUB2, KRT33A, HACD1, LTF, ELF5, SYNM, CDC40
Column: supptable4_brcaneoadjuvant_logistic_regression_bbab256.xlsx-LASSO-gene_symbol
Caption: of 290 genes in the predictive signature (182 with positive and 108 negative coefficients, **Supplementary Table 4**)  Click here for additional data file

Genes (281): SYT9, ANGPT2, RFWD3, SERPINH1, IFT20, PRKCSH, BBS5, CEP170B, H2BC12, CPSF4L, PIGF, TMSB4X, TMEM254, RAB24, BNIPL, TMEM185B, BLOC1S2, MMP14, SGPL1, ABHD5, WBP11, TXLNG, CACFD1, VEGFB, RAD51B, OFD1, ZNF747, PSME2, TRIM55, ANKRD17, ADAM32, ACTR3B, GLA, SPEF1, NEIL3, SENP7, PDIA3, GLMN, FAM168B, AHSA1, PTGER1, VCP, YBEY, SERINC4, TXNL4A, CC2D1A, NCOA1, GCNA, TSPEAR, ARIH1, ADNP2, ITGA5, PARPBP, TCF25, AQP11, KLHL41, REL, MRPS30, WDFY1, NAPB, TMEM97, RNASEL, TSACC, SF3A2, ARID5B, ARPC1B, DENND11, GLMP, MUC5B, ETV3, RBM5, AQP7, CAPN1, KCNJ5, TRIM61, NFE2L3, CCN5, ZYG11A, ACKR5, ABHD18, RNF2, C5orf22, TSPAN13, C16orf46, ZNF608, MORC2, BAZ2B, FAM124A, CPNE2, TMEM253, PRKAA2, JOSD1, CSK, DLAT, ZNF688, ARHGEF18, MINDY3, GSDMD, UBE3D, APIP, ADSL, MBOAT4, ATG4D, PPME1, YIPF2, PLCL2, PAWR, TSPO, GPR62, RANBP6, NUCB2, RIOX2, CA9, ARID2, PRELID1, DDX59, MPLKIP, C4orf33, LGMN, ZDHHC19, ASCC1, FRMD1, RASSF9, ATP11C, GPR22, ADPRH, ZNF148, TRIQK, USP7, AIMP2, LMTK1, TRIM5, POLR2I, LMF2, EIF1AX, SPATS2L, NPEPPS, ZNF550, CATSPERE, CCDC91, SYNGAP1, STK39, MEPCE, MPP4, OR2A7, SEZ6L2, C2CD4B, GPBP1, SLX4IP, GPT, ANKRD16, DECR2, GXYLT1, SHISA9, RASA1, SYNE3, PLPP2, NCBP2, EXOSC6, ELP1, POLD1, DNAJC10, VXN, DUSP1, ATPSCKMT, CREBZF, MRPL27, LSM10, DUSP12, API5, TTC39B, IMPA1, BPGM, CORIN, ZNF57, CEP97, DIPK1B, TRIM16, ZNF613, PRKD1, TUBAL3, PINK1, CYB5R5, ADAMTS17, CNBP, CWF19L2, RPRD2, AVPI1, IFITM1, DRC11, GDF11, TMEM144, ZNF90, ZBTB5, TMEM61, RNF4, PP2D1, SEC23IP, KRI1, BAMBI, SPINK6, PRXL2B, EMILIN2, ZNF660, EFCAB12, DNAJC16, PC, C11orf65, GSTA5, MRPL11, IYD, PNP, LSS, ABITRAM, TTBK2, SLC35G2, PLSCR4, CCNI2, KCTD5, KPNA5, SLC15A1, TNNI1, IP6K3, AZGP1, RIT1, S100PBP, GTF2H1, DFFB, EIF2AK1, CRIPT, SGCB, HLTF, TCAF1, MTHFD1L, PXDC1, NTSR2, NUP205, HES3, KLHL28, LMCD1, DHH, ARHGAP12, SMC1A, SPATA33, ALPL, AVL9, TGFBRAP1, TXNRD1, UGT1A10, EMC9, ARSG, ACTG1, DIPK1C, ZFP14, SLC2A10, IER2, WWC3, WDR82, MAN2B1, ATRAID, MRPS26, CSTF3, ARIH2, ELANE, TRIM59, CCDC7, NOP10, DTNA, TYK2, PPFIA3, ANKRD1, ZNF486, CDK17, ZFP90, DACT2, NQO2, ZNF470, EIF4A1, PCDHB13, RIPK1, RNF39
Column: supptable5_livercancer_dnamethyl_cox_regression_bbab256.xlsx-GLASSO_bygroup-Gene_Name
Caption: located upstream and along the coding regions of 306 genes (see Figure 6A and **Supplementary Table 5**)  Click here for additional data file

Genes (895): IL6, ZYG11B, DNAJB2, ASCC2, CHST1, RNF40, TMEM259, KCNJ6, CSHL1, TRPC4AP, NAV3, ACP1, TMEM161A, TSGA10, BRD10, CDK4, OR2G2, USP54, SH3TC2, KIF26B, MYORG, OR2B2, IFT122, OR10A3, OR7A17, INTS6L, NOMO1, RERE, DET1, CHD8, BDP1, CCDC71, CMTR2, TMC1, DSPP, GRM3, PSMA1, KIAA1549L, IL12RB2, DOCK4, TRAF3, MYH1, KCNC2, FOXP2, CA4, DCST1, DRD5, FLOT1, RP1, HERC1, MAPKBP1, OR8H3, PRDM1, DAGLA, TRMT10C, AP1G1, ARHGEF10L, HOOK1, MDH1B, ZNF589, MED12L, HDX, HRAS, CEP164, PHF24, OR4D2, GCNT2, OR8K5, CCDC136, TALDO1, PIP5K1A, TAF1C, DISP3, CACNA1E, GRIK3, GUSB, KRT6B, B3GNT4, HIVEP1, LRP4, TCN1, POU2AF1, WFDC9, OR2M7, NME9, PKP3, RASSF9, C10orf71, GLA, IHO1, XIRP2, PCDH15, CCDC88A, ANKRD36B, GABRB3, OR2L13, LINS1, DST, TMC2, ABHD2, FSTL5, ZNF536, ZNF711, ZFYVE9, KIAA1549, OR5T1, SYDE2, RSBN1L, CIC, ZDBF2, SPPL2B, ZNF451, TSC22D2, NYNRIN, MAP3K1, INPP1, HTR5A, TSPEAR, FMO4, OR5K2, SMIM12, PIP4P2, HR, PUS3, YY2, CHCHD6, GABRA6, RELN, C8orf74, HSPA1B, ARHGEF17, LRRC37A2, MT1HL1, RNF213, CD36, ZNF100, CCDC83, HPS5, ZNF518B, TICRR, RBM33, BSN, NETO1, MAP3K13, ROBO4, GLB1L2, TCHH, THADA, CFAP54, NPAP1, PCDH20, RC3H2, BFAR, CAVIN4, PRTN3, WFS1, HOXB5, IQCJ-SCHIP1, ARHGAP36, PELI2, MEI1, SMC5, SORL1, SYNPO2, MROH5, SSTR4, TMEM225, PHKB, SLC17A6, HTT, TMEM106B, OR4S2, RADX, MYH13, NINL, MANEAL, KIZ, TTLL7, CCDC186, MYH4, TM9SF3, OR9A4, BRAF, PPOX, ZSWIM8, CEP85, NPM3, SLC1A6, TFAP2D, GBP5, PCK1, BLTP2, ATM, MYH9, SLITRK2, SNAPC4, HPS6, LYN, PRSS1, PDZRN3, ZNF804B, ATXN7, SMCHD1, TAS2R20, CFAP44, OR2J2, GNAZ, LARP1B, FBXL13, CTC1, FKBP6, ODAD4, TRIM58, OR5B3, NIBAN1, TREH, DIO3, MC1R, MOGAT3, PDGFRA, RAB14, SZT2, PLCXD3, OR4K5, MOCS3, TARBP1, OR51L1, ZSWIM4, SRRM3, PPL, SMG8, EDEM2, ZNF646, ANKHD1, GMPR2, MAGEA12, TPRKB, MMEL1, MON2, GABRG2, DAPK3, GPR156, SLC2A14, OR2T4, TMEM132D, OLFML2A, CNTLN, SNRNP40, TRPM1, KRTAP5-6, EEF1A1, PLGRKT, TMCC1, BPTF, KRAS, S1PR1, TAF3, CLSPN, PKDREJ, OR4M1, KCNJ11, ARHGAP30, MAP3K9, ITGA8, RUFY3, LRRK2, NLRP13, GPR139, SLC17A1, MEIS1, OR10AG1, KCNA1, FAM133A, POF1B, FHL2, DNAH8, GREB1, MTMR4, ARC, ACE2, KRABD5, ZZEF1, MAST1, OR5B21, ARMH4, STK11, IDS, GBF1, ACP4, SCN1A, SIK3, SLCO1C1, NF1, KIF2B, ZNF614, KDM3B, KRT84, OTOF, MAP9, CGB8, CACNA2D1, SYDE1, TRRAP, BCORL1, ANKRD33, AFF3, USP9X, TCIRG1, SPATA31G1, AMPD1, PRX, ANKRD30BL, OR14I1, RMDN2, SMAD4, KIF5C, ROBO2, SYCP2, ACSBG2, PRIMPOL, CCDC27, CCT8L2, REG3G, PPFIA4, ZNF296, NHS, LRRC43, KMT5B, MYO15B, GOLGA6L7, RFX2, EVPL, PDZRN4, SUCO, RBM20, OR8H2, GCNA, ATRIP, WASF3, DPY19L2, MN1, ZNF761, HEPACAM2, OR4D11, PSMD5, FXYD2, CT47B1, SH3TC1, USP29, OR5H14, AMBRA1, RIF1, PKD2, SPANXN2, UBQLN3, FGFR3, ZNF366, ZBED8, NUP205, SULF1, TUT1, NLRP6, MLLT10, SLC35G5, SF3B1, SOS1, ZNFX1, SGCA, DCDC1, POM121, ARHGAP45, KCNH8, AFTPH, CYP3A4, ALPK1, GSDMC, OR4S1, GABBR2, DPYS, PTPN11, SLC4A11, PDE4DIP, TNPO1, OLFML2B, NSD1, DDI2, ALMS1, TRPM6, PLD5, OR6Y1, RBM11, OR5D16, TLK1, SPATA31D1, HYDIN, OR52I2, ABLIM3, OR2C3, C3orf52, GABRB2, KIF4A, B4GALNT1, CHRM3, TFB1M, GOLGA3, CA10, DCAF1, PTPRJ, NACAD, SLC6A3, MAGEC1, CSTF3, CC2D1A, PCNX2, PRRC2A, HIPK1, CREB3L3, FBXW12, PCBP2, BRINP3, KCNQ3, TRO, ERMN, SLCO2A1, VAMP1, CYP27A1, SLAIN2, TEX15, ZNF7, NPSR1, UGT2A1, SPOCD1, CUL7, TMEM151B, EYA1, KCTD7, SLC6A16, TOP3B, TRIOBP, AGTPBP1, AFF4, DCAF12L2, PRDM13, TPPP2, KAT6A, AP3B2, S100PBP, AJAP1, OR2T1, OSBPL2, NXPE3, CATSPER2, ZNF469, MYO9A, C8orf34, OSMR, ZNF319, NUSAP1, TTC38, ZNF488, TMEM62, SHCBP1L, SNN, AKAP6, ZBTB43, RUNX1T1, OR51T1, MROH9, MACF1, RAD51AP2, SNAP25, CHRNA7, TENM4, SPAG17, OR51Q1, GJA8, ZNF804A, ANKLE1, AQP3, ZNF236, PRAMEF12, ZNF404, RTN1, FNDC11, XIRP1, PNLIPRP2, SIGLECL1, FLT3, TRIP11, NMNAT1, KIAA1210, UGT2B7, IQCE, FLRT2, RP1L1, IL2RB, CCDC142, IDO1, SLC13A1, LHFPL6, MROH7, CARD6, DNAAF11, VCAN, RBM12B, ZNF700, INMT, OR52N1, CASP8AP2, COL5A3, RAB3C, ICE1, ZDHHC4, CTNNB1, DCAF12L1, CASC3, DMP1, CFLAR, MYLK3, RAB20, ACVR1C, NAA20, ZRSR2, PRAMEF1, NF2, OR4X1, LMNTD1, NEK1, OR13C3, ALS2, HRH2, DMPK, RELCH, MIPEP, OR1D2, CYP2C18, ZIC1, REG1B, MT3, PTEN, RIPOR3, NACA, ABCA13, EFCAB5, MAGEE2, ASTN2, DRD4, KIF20B, POLR3H, EFR3A, OR2T3, ITIH5, ELAPOR1, WSCD2, OR1D4, EP400, DIO2, KIF6, SMC1B, ZNF16, ZNF518A, TMEM132B, NIN, IDH2, OR51I2, KHDC4, MYH15, SLC7A10, CFAP61, ZNF652, GPAM, FMN2, CREB3L2, NCAPD3, USP48, C12orf42, FMO2, TEX14, ZFP64, FAM13A, ZNF493, OR51A4, APLNR, PKD1L1, SERPINA9, UBE3D, DECR2, OR1K1, RGS9, ABCC9, GNAQ, WT1, OR4K1, ARVCF, FAM13C, OR6V1, UBR4, SCTR, PSMA8, EGFR, FAM193A, LSM2, GABRA4, OR10K2, GALC, ZCCHC8, HID1, ACTL6B, MYH7, PRDM12, SLC35C1, SACS, OR1A1, GNB1L, OR4Q3, PAN3, HTR2C, CCDC180, MBTPS1, INTS1, OR2A12, TEX47, MPHOSPH10, UCHL5, CDV3, SLC27A2, PRC1, NDUFV3, OR4D9, GPR85, NLGN1, PCGF3, RANBP17, ZNF624, NPC1L1, ZYG11A, KRTAP20-2, SLC45A1, CCDC17, ZNF816, RPN2, NFAT5, WDR27, FCHSD2, CSTPP1, ZNF470, IDO2, OR6F1, SF3B4, OR4D5, GON4L, CFAP20DC, PJVK, OR5M11, CWH43, RFX6, AMER1, SLX4IP, NRAS, HAO1, IDH1, PARM1, DBX1, NIBAN3, CLPTM1, BLTP1, CES3, ZFP69B, AMZ1, ZSWIM3, STS, PAPPA2, TAS2R1, MYOZ1, FERMT1, PRRG1, TPM4, SI, OR5M8, SLC6A1, HELB, LRRC49, TEX55, IL4R, DLEC1, AMFR, GPAA1, IRX5, OR4C46, CUL9, XKR5, SPZ1, ZNF365, UROC1, ALDH1B1, N4BP1, FITM1, LLGL1, TRIP12, MCC, RAD54L2, TAS2R40, SEC31B, TMEM255B, SULT1B1, CD14, CSF3R, INCENP, TIA1, HS3ST2, CPED1, CHTOP, WIZ, OPN1MW2, HMGA2, DCUN1D1, PPP1R3A, KPRP, CNOT1, UGT3A2, ARID5B, FDXR, TET3, HAO2, SLC6A14, IMPG2, POFUT1, RC3H1, MYH11, FYB2, HSP90AA1, LRRCC1, SLCO1B1, DGAT1, ZNF407, DNAH7, FAM86B1, OC90, CEP83, CCDC141, ESX1, PNKD, SERPINB3, TUBD1, SETD5, JKAMP, RAX, SERPINB11, TSLP, SRCAP, LYST, H1-5, REXO1, ZNF462, BNC1, SLC15A1, ABCB5, DCAF7, UGT2A2, PRF1, CDKN2D, IPO9, SVIL, NIT2, NLRP8, POU4F2, FAM163A, CCDC63, PPP1R21, LDLRAD2, HSPA14, TMEM215, OR5W2, YEATS2, TAF6L, EFCAB12, SLC22A12, CYP4F2, KCNA6, KCNQ5, OR2A25, DES, GRIN2B, INO80D, MYO3B, UBE2A, TP53, RNF180, GPR183, ROCK1, OR2D3, CD151, DSEL, ARHGEF25, KIF3B, ALG10B, GEN1, SLC26A11, DYNC1H1, TYR, OR4A5, ZNF383, TLK2, FHOD3, SMC4, CD82, ZNF233, SAGE1, OR6C74, TF, SMC6, KIAA0319L, SELPLG, OR2T6, ZNF358, DLGAP2, STRC, MROH2B, OR52M1, TAOK1, ACE, IL16, GABRB1, CHGB, PRAMEF7, KCNJ2, GJB3, APOB, INTS5, DRD1, LASP1, MUC16, USP9Y, TET1, GSDMA, CNNM1, WNT9A, WDR37, PRAMEF2, MCOLN3, SAMD9, AKAP9, IQUB, AFF2, GRM8, P2RY1, BNIP3L, RAB4B, POTEB2, CYP4F12, ODF4, C2orf42, ZPLD1, SORCS3, USP34, BCL11A, USP24, ZNF521, GPR50, SCN5A, ST6GALNAC3, UGT1A6, FSCB, DOCK2, DCUN1D5, SPHKAP, ABCB1, MAGEC2, GAL3ST3, SPATA31H1, TAS2R8, VANGL2, COL1A2, DNAAF4, FAM120B, ULK1, TAF15, OR51G2, GPI, IFNG, TRPS1, CFAP77, FAM169A, SLC35G3, SLC7A14, SERPINH1, MRGPRF, CDC45, TAGAP, EVI5, LTN1, OR52N5, PRR14, NEXMIF, AXDND1
Column: supptable1_tcgapancancer_cox_regression_bbab256.xlsx-GLASSO-gene_name
Caption: in several aspects. First, the selected model included a very small number of variables (**Supplementary Table 1**)  Click here for additional data file

Paper: PMC8575036 (part 1 of 2)
